Paper: PMC8185105
Source: Rummagene, which extracts columns of genes from supplementary tables. Genes are given as human symbols even where the study used another organism, and not in the table's order.

Column: 41523_2021_282_MOESM1_ESM.xlsx-Suppl_Table_1-Gene
Caption: 11 were the most prevalent mutated driver genes in the cohort (Supplementary Fig. 1, **Supplementary Data**)  Supplementary Data 1
Genes (1766): RNF123, OR10H1, PLEC, EXOC3L2, ITK, DOP1A, RHPN2, CALHM2, WIZ, NIPAL2, DECR1, CEP128, PTCH1, OTUD4, CEP43, ASB1, SPATA20, NCAPG2, ABCA8, TRIM49B, SEC61A2, ZC3H8, DNAJC3, ZNF605, TBC1D10C, KLHL2, QPCTL, GPS2, BTNL8, CCDC124, ZACN, ZCCHC18, ZC3H18, COL12A1, PCDHB10, NPR3, RPAP2, HSD11B2, MT-CYB, CELSR3, ZNF519, KDM3A, IL17B, ABAT, CAPN14, PSG4, ZNF557, FREM2, WSCD1, NAV1, XRCC4, ITFG2, NPIPB7, COMP, RBL1, GSS, MT-ND2, PRKDC, NR3C2, HELT, TMPRSS3, GRHL2, ZNF350, KLHL13, TSPAN32, WNK1, FBXL13, PEG3, SPTBN1, SNX8, ZMYM1, NECTIN2, SCN4A, EPS15, SBF1, TSGA13, OCLN, CACNG3, ITPRID2, ZNFX1, PPP1R3A, CYTH4, CXCL12, TFAP2A, RAP1GDS1, ORC1, PRICKLE2, MMP9, TRIM9, TIMELESS, CFAP46, TBC1D1, MYO1B, FHOD3, ADAMTS13, KRTAP10-7, XAB2, LMNA, WDR48, SLC26A3, OR2W3, IDUA, EPHX3, SCN3A, DNAH14, SH2D5, ANK1, PLEK2, TTLL10, SSR4, DIAPH2, PAPLN, SLC6A6, RECQL4, NIPBL, NSMCE4A, DDX3X, NHERF1, NUMA1, WDR62, BMP7, CLIP2, ASH1L, BICD2, DZIP3, TEKT4, FBXW10, FAM20A, FANCE, TRHDE, COLEC12, CXXC1, TRIP4, CHD7, ADGRV1, COG5, HDAC2, COL7A1, ARHGAP24, NEK7, RNASEH2A, NAT10, SOX30, MESD, SCARB1, PLCL2, MRPS28, WFDC5, ZMYM6, PGA5, ACY1, PITPNM2, ANAPC5, PLEKHO1, RFX8, TFB2M, HNRNPK, OIT3, HERC1, TGOLN2, SHANK2, MAPKAP1, IDH2, CHD3, PRPF4, RETSAT, MOCS3, SNX19, TATDN1, FAM3B, ARHGAP44, ASPNAT, NRP2, GPAA1, CEP290, ATG9A, PLIN2, CDH5, OR8G1, CD93, TMEM215, SLC2A3, FCRL5, PCNX2, RNF31, CACNA1S, ELP1, RNF175, CNTN4, IGFALS, MYH6, HMGN3, AMER1, ATAD3C, METTL4, XPA, RPL27, CRYBG2, CH25H, PKDCC, LUZP2, ALG6, PPP1R1B, DOCK8, FGF23, DEPDC5, BSCL2, KIF1B, MCTP1, PCNT, ZC2HC1B, CHM, PPP2R2C, DMXL2, PRP4K, DRC1, DTNA, PRKCE, RANBP2, UBE3C, KATNIP, SLC30A1, KLHL36, METTL22, NTRK3, PTPN6, H1-3, SLC16A12, ATP2B2, PYDC2, RNF217, CDH10, TP53, CYP2R1, GLT8D1, PPIB, SLC4A3, PKHD1, STARD9, OCA2, PAK2, SPSB2, DLGAP3, DACH2, KCNG3, DDX18, MPRIP, CSK, NLGN4X, KRT16, CYP4F2, LNX2, HOOK2, MOV10, L3HYPDH, SLC5A7, NUP62CL, CSNK2A2, NOL3, ZDHHC15, MGAT5B, URI1, PCDHA4, SIX5, PCDHB5, CYP2A13, MYO18B, ATP6V0A1, TDRD1, DCAF8L2, PDE11A, HOATZ, RRM2, LMOD1, EPHX4, HPSE, COL6A1, ZMIZ1, IGF2BP3, NEUROD4, FMNL2, MUC4, TIGD5, SERPINE2, BLZF1, LGR4, C2orf42, KRT34, RNASEH2C, PLXNA4, NOSIP, SYNM, HSP90AB1, TNS3, CDKN1C, RPAP3, WEE1, TUSC2, SCEL, R3HCC1, B3GALT1, SLC10A3, MROH9, MT-ND6, ECE2, HIGD2B, MAP2K4, COA7, LRP6, LAMA2, NLGN2, USP21, PLA2G4E, GPR183, TERF1, STK11, LGR5, SLC25A15, PRR12, B3GNT5, HNRNPCL2, GTPBP2, SLC1A3, NES, MYO6, CFAP65, NTSR1, DCAF8L1, ZFP28, CIAO2A, MKS1, GALNTL6, TMED4, PDE4DIP, OVOL3, SIPA1L2, SNAP91, FBXW9, HMCN1, CRY2, ZKSCAN2, CCZ1B, PCSK7, COL19A1, SART1, GNAQ, KIF4A, GATA6, PTCH2, ZNF416, SELENOK, RAPGEF6, C8orf33, TGFBR3, GOLGB1, CCNE1, SLC34A3, SCAND1, FILIP1L, CD200, MANSC1, KLF8, KIFBP, RRP12, MYD88, OR13C3, ST3GAL5, CSHL1, CDH6, MMRN1, RAF1, CST2, PTPN23, ADCY8, FAM3C, CYLC1, SHC3, SRSF9, SDHA, PRKD3, PENK, RNMT, ZNF440, ST18, ALPK1, IREB2, PTPRC, TDRD9, DNAH8, DLX5, INS, CENPE, SLC1A6, TPTE, SYP, KPNA5, HPS4, LYST, RNF186, FBN1, CEMIP2, RAET1E, HNRNPCL1, ALAS1, OR51A7, MAP3K5, NEK1, CCR2, ASCC3, TASOR, HDC, GDA, ICAM1, LAMB1, FDXACB1, VSIG1, LRCH4, KCND3, CFC1, ITFG1, GOLGA6L10, ODAPH, CACNB2, SH3KBP1, ISM1, LRP4, SLC36A2, EBF3, EZHIP, NLRP11, MRPL57, NECAP2, GATA4, ACTN1, GRM5, LRRC7, ALDH3A2, JMJD1C, TEX15, UBE2E1, ATM, ADCY7, PLA2G4F, IGF1, FREM1, NCOR1, GEMIN5, TMEM132B, JAKMIP3, ZNF132, ERBB2, CREBRF, SART3, ANO10, RBMXL3, RAPGEF5, OPA1, EGFR, MDN1, SEMA6D, CCNL2, ARHGEF7, MAG, LCP2, ADAMTS18, HRH2, PARP15, SHQ1, KCNE5, VPS18, OR52D1, TAS1R2, MEN1, LIN7A, STAC3, DNAH3, VASH2, MAP7, ZNF141, ACSS3, ADGRD1, FCRL3, MT-CO2, RNASEH2B, ACSM2B, TBC1D12, PSG2, ZNF280A, HRAS, DENND4B, C1orf50, MED4, RSPO4, MTUS2, SLC44A5, NUP107, HOXB4, FOCAD, SMARCA4, CIMIP2C, LRRC53, SMC6, ISG15, TYR, GPR137, JADE3, CPN1, FAM107A, PSME4, PPP4R3B, BRINP1, FLT1, TRAF3, EDIL3, GABRB3, LCE1B, WDR36, PC, DNAH5, CCDC39, TSPAN7, BFSP1, PMFBP1, BPIFB2, SLITRK3, ADSS1, KLRC1, IL6, ANXA3, TDRD5, RAPGEFL1, NDFIP2, NOL9, CARNS1, CDH11, PSME2, WIF1, GJB2, XRCC3, SCD5, MALRD1, RUNX1, ODAD1, ABCD1, RFX1, SLC13A1, FAM20C, HECW2, NBEA, DPYSL5, RAPGEF2, LAMC3, TASOR2, CAD, MNX1, ANKS6, JAK3, TBX3, ZNF354B, AHI1, TNPO3, PLEKHA1, ZNF891, USP16, CPA6, TERT, HLA-C, PDZD2, ITGBL1, SF3A3, ZNF311, BLM, MAP3K3, FANCI, NOMO1, SMURF1, UBFD1, APP, CNDP2, SH3BP4, CFAP221, RWDD2A, PPM1H, TNXB, PGRMC1, WBP11, KCNT2, KAT6B, CNGA3, LY6G6D, BEND3, HUWE1, ATP6V1F, TGM7, IFT88, MASTL, SP140L, FRMPD4, ZNF625, NTRK2, OTOGL, CAPG, TMEM131L, TATDN3, NDUFA2, DNAAF10, COL6A3, C14orf119, CRTC1, SERPINI2, MXRA5, CLSPN, TSC2, SYNE1, LAMA4, XCR1, CROCC, MT-ND1, CLCN2, MTREX, EIF4G1, CHL1, RBM41, TUBGCP3, PGM3, HAUS2, SMPD1, MEAK7, CNTLN, MAP3K1, DNM1, OSBPL9, HK1, FCRLB, SLC68A1, DYSF, GABRA2, KIF3C, GATA3, NTF3, ACTG1, PTPRK, CELF3, HIVEP2, GPRASP3, NOL10, GIPC3, PYHIN1, RABGAP1, SMIM11, IL6R, SEC24B, ZNF280B, SEL1L, KCNN4, KLHL32, ALDH1L2, CSNK1E, GPC5, FRMPD3, ZNF616, CYB5R5, DNMT1, PCDH12, LMO1, CDA, CARMIL2, LRRC18, ANKRD36C, DMXL1, GUF1, LAMB2, LY75, TRAFD1, SST, ENKD1, ATP8A2, ADCY6, MORC2, CCL16, SLC27A4, IL2RA, THBS4, NRAP, PLCD1, FASN, CUX1, EPPK1, RNF135, ARRDC5, COL6A5, DHDDS, TRMT44, USO1, ZBED2, ZBP1, EHHADH, TFR2, BZW1, UGGT1, C22orf42, RAB44, VARS1, FLNB, TYK2, ITGA2, NR3C1, DNAH11, DACT2, SLC52A3, MFRP, DGKI, GRM8, PLA2G10, SPNS2, SLC7A5, SERPING1, HSPG2, DCLK1, NUP98, BCAS4, TPT1, RXRA, DNAI3, ACAD10, WASHC2C, NF1, ATP2A3, ATP2B4, ZNF155, SUPT6H, DMBT1, RNF41, GRM1, LTF, TIMP1, SLC25A34, KDM8, OR10K2, SMG6, PTK7, BTAF1, UBR4, STX17, DACT1, HMGXB4, DIP2A, CECR2, HECTD1, NPVF, SPRED3, ARHGAP10, VCP, POLA1, AEBP2, ANKRD36, RALGPS1, PYCR3, ABCA6, CCNB3, TP53BP2, PTPRD, TUBA3E, MUC16, DUOX2, FOXB1, PYROXD1, TG, FRAS1, OR10S1, USP37, ZNF275, FUZ, SETD5, ANKHD1, GABRE, TNFSF10, NCAPD2, PGBD4, TMEM54, AHRR, MYCBP2, LMNTD1, LRRK2, SMARCE1, VENTX, CATSPERD, ABI2, FOXN3, VAV1, PARP4, TCF20, SCN8A, ZNF711, SUB1, LRRC49, SCAF4, PTGIS, NUB1, PDZD4, CLASP1, ITPKA, ANGEL2, CACNA1I, HSD17B3, AZGP1, PDCD11, GALNT10, CLCF1, MSH5, ZNF226, KCNK4, ZNF750, USHBP1, RAB11FIP1, ATP10D, FYTTD1, TEKT2, CNTNAP5, VWF, SYDE1, UNC79, ZNF534, TEX11, PXYLP1, POLR1D, DUSP29, SLC27A1, DENND2C, MYBPC2, AKTIP, HIPK3, TFDP1, DIXDC1, BRWD1, OPHN1, ADCY10, SH3BP5, NUAK2, SAP130, ALG8, CASP6, PRMT1, BTN2A2, DLG3, TMCO5A, SEMA3G, AOX1, KDM4B, PLEKHG4B, MAP3K19, C1orf174, AP2A1, SMIM10, HNRNPF, DCC, OR52K1, MRPL2, PPP1R3F, DMTF1, SLC8A1, SEMA3D, PDE1B, ALG1, PCNX1, TOGARAM1, SINHCAF, GLA, FHIP1B, RILPL1, ZNF841, MAP4K2, U2AF1, MMP20, GOLGA6C, DNAH2, OR51E2, MGAT3, BMAL2, DEFB121, OR1L1, CDHR1, KRT18, KLHL6, AP3D1, ABCA12, UBE2A, DDC, CTTNBP2, N4BP2L1, SLC5A8, CABIN1, KCNA2, STX16, CASZ1, PCDHA3, C19orf25, WWTR1, KIF2B, SLC35G5, MB21D2, CNTD1, SCN7A, UROD, ARHGEF11, MARCHF6, PPFIA1, DTWD2, SSX3, ERCC3, HRNR, SLC26A4, POLQ, ATPSCKMT, SORBS3, PHETA1, USH2A, GRAMD2B, ADGRB3, FAM78B, LPCAT1, LAMP3, OR2T33, HSPA5, COL1A1, SSC5D, SYNE2, RFXANK, SLC34A2, ROBO3, OR10AG1, GOLGA3, NPHS1, TACR3, CLDN4, AP4E1, IGSF9B, SLC6A17, ARFGAP2, PPFIA2, KDM5C, KCNK1, ESR1, CNGA2, DVL3, SIPA1L3, STK31, SREBF2, COL4A5, EXOC4, FAM181B, ZGRF1, ANO5, OXNAD1, HERPUD1, CA4, P2RY1, CENPF, WSB1, VPS8, MCMDC2, ALG14, CES4A, ANKFY1, DLG2, ERI1, SLC28A1, ZFP14, TOP1MT, CD33, TMEM135, PKD2, SAMSN1, MUC17, CACNA1A, FBF1, JHY, SMARCAD1, FER1L5, USP50, IQSEC1, CARD11, CALCRL, FGL1, PRIM1, PAN2, GALNT6, FMR1, SMARCA1, GNAT1, CEP170, COCH, DOCK5, SLC7A6OS, ELANE, SACK1B, COL6A6, SLC39A4, ABCA13, SEL1L2, GOLGA8J, CDK5R2, FAM47C, HLA-DQA1, HERC6, LPIN1, AP5Z1, ZSCAN23, SHLD2, SLU7, ILDR1, NANOGP8, USP9X, OR9Q2, LAG3, WDR6, PLG, PRKCH, NSMAF, MT-ND5, SLC3A2, SIGLEC16, GZMK, PRAG1, ALG13, WHAMM, TBL1X, TRIM46, SI, ANKRD62, DDO, TMEM205, USP42, ZBTB5, PSG1, PKDREJ, NPAS4, SLC45A1, ATP7A, DNAH9, HSP90AA1, EPAS1, DNAH6, TRPC5, HOXB13, MRC2, NFXL1, STAB2, BMP6, MSH4, TTLL11, RHBDL1, ACKR1, PCDHGC3, FLNC, ZNF236, TENM3, LVRN, DR1, EIF3B, CNTN1, HCN1, BCKDHB, SPATA16, TNFSF4, GON7, CXCL5, ZMIZ2, PCDHA11, ZNF780B, TCHH, NUP153, DDB2, MAST2, RGSL1, HS6ST1, MGMT, BICC1, SLC2A4RG, NIBAN3, EYS, TRPV2, KIFAP3, PRPF8, TMEM217, STAU2, FAM120A, C2orf69, UTP23, ABCD2, COMMD1, KRTAP24-1, IFITM3, EML4, UBASH3A, SPTA1, LIMD1, NEDD1, FIGN, SERPINI1, RPL3, TYRO3, APPBP2, CSMD3, TRPM4, AFF1, CC2D2A, PRDM10, MIER1, VIPR1, LAMA1, GPHN, TSPYL6, CDC20B, INPPL1, SPATA31D1, OMA1, NACA, MME, MT-ATP6, NMT1, SIPA1, CCDC93, POMT2, C2CD3, ZBTB25, DOCK2, CC2D1B, C2orf80, LTBP1, TLCD1, ZNF548, RIBC2, CBFB, TAP1, PRAMEF1, SEZ6L, DMD, KIAA0408, ISL1, BMP2K, NBAS, BTK, TOP2A, AARS1, ADCY5, MYRF, IRGC, PPP1R8, KCNA10, MYO9A, RAPGEF3, ZNF565, RYR1, DBN1, SLITRK4, FFAR2, SPEF2, DEPDC7, ABHD17A, CD34, POU6F2, LRP1, SRARP, FGR, COLEC11, PTPN21, KCNV2, AMOTL1, MSANTD4, LMO2, NR2C1, KCNH5, SORBS1, MANEAL, XIRP1, SSUH2, FN3K, DNAJC17, TAL1, SEC31A, ZNF266, SCARA3, PKHD1L1, ITPR3, WDR44, VCL, LONRF2, MAP2, GET4, UQCRFS1, LTN1, ZNF676, LIN54, OR2V2, DDHD1, MGAT4B, SMG7, ZBTB20, STK11IP, CDR2, SYCP2, RBM15B, CD82, URB1, NPAS3, EFTUD2, OGFRL1, PAX6, DLC1, CCDC89, MTO1, DSCAML1, HNF1A, LRRC4C, RMDN2, TC2N, FGG, DCAF13, ZNF44, PIK3R1, MSANTD2, ROR1, KCNU1, FOXD4L3, ALPI, C16orf86, UNC13C, EPS8L1, VWA3B, SHANK3, EXT1, PCDHGA1, PKD1L2, BRF1, MATN4, HERC2, OCRL, TRIM55, EXOSC10, ZAN, SLC2A11, HHATL, ARID4A, KARS1, EN1, MUC1, CD1E, DPF2, SLC6A11, NPC1L1, RFWD3, BAZ1A, ZNF280C, RYR2, CMSS1, FOXL2NB, PTEN, CEP295, NOTCH1, ACOXL, SLC35A1, DCP1A, GALR1, MAP3K15, KMT2C, S1PR5, PYGB, AFAP1, POMGNT1, BAP1, ZFP36L1, THBS1, PKP1, ANTXRL, ARHGAP31, MACO1, PBRM1, DHRS7, ZNF619, DDX4, CREB5, IWS1, MEIOB, ADAMTS19, TPRG1, OPN1LW, MACROH2A1, PHIP, HHLA2, PON3, GFM2, OR14A2, CRNN, CSMD2, BLTP1, AKAP13, RAD51B, DEF6, TNFSF13B, P2RX1, TCAF2, ZNF37A, PRLR, SLC13A3, KIF1A, GAREM1, ZNF28, SH3GLB1, FAM111A, COL1A2, COL20A1, CHMP7, SDK1, SPINT4, WDR88, RP1, MLLT3, IL1R1, MEST, PTPN4, ALDH1A3, ZXDC, SMARCAL1, AHNAK, NFKBIZ, DHRS4, CYP2E1, ADAM21, RHOU, TCOF1, WNK3, HEATR5B, RGS12, TRPV3, ENGASE, SMG1, CELF6, EPB41L4B, FGD5, EML1, FBRSL1, ZFHX2, SLIT2, TLR4, TIFA, RAD51C, SFSWAP, AGAP4, AKT1, CSNK1A1, COL18A1, TCF25, AAK1, DGCR6, NLRP8, TNFAIP2, LRTM3, RABL2B, SMO, AURKC, TMEM68, COL11A1, CYP2J2, SNX27, CCDC62, MAP7D3, PNISR, MRPL11, SPTBN4, DIP2B, ABCB1, TET2, CNOT9, POM121, FIG4, EIF2B5, GPBP1, PPP1R16A, PITPNM3, CMTM5, MSGN1, CCDC191, FHDC1, SPC24, MAFK, OR6N1, RAB12, IGHMBP2, DPYS, ADGRG4, CCDC12, ATP4A, KRT35, KATNB1, CARNMT1, MYH7B, TNRC18, CPNE5, DKC1, GYS1, MTIF2, RMI1, KIF26B, SLC26A7, MFN1, ZFYVE28, BCAR3, ZFHX4, NCR2, CIT, SEC63, CCDC71, HTR3B, RSRP1, MRTFB, MST1, TRAK1, PTPRG, PCDHGB4, ALX1, YTHDC1, USP29, PRDM5, ESPN, PCDHA13, IQUB, DIS3L, COL8A1, PIF1, EYA1, ELMO1, PSMC5, CYP2W1, ORMDL2, HOPX, CELSR1, PPHLN1, ERC2, FARP1, OSBPL7, TMEM97, PCM1, USP1, MLH3, RAD23B, MT-CO3, TMPRSS11F, JPH3, MPL, ABCG8, ATXN2, SLFN14, RGPD4, MT-ND4L, FPGT, SCN9A, PNLIP, P2RX4, PCDHB2, SMTN, LIMCH1, PIK3CA, DEMA1, CEPT1, PIK3C2G, ZNF609, MYH4, CREM, CAMTA1, TRPM7, COMMD10, MVB12B, RBPJL, HNRNPC, NUP210, VSIG2, TMPRSS15, STOML2, IFT70A, ZNF716, TRPM5, LDLR, BRCA1, TPCN2, REM1, CERKL, TTN, MLPH, LPIN2, UBA6, PRSS48, L1CAM, ARIH2, NBPF15, OR10H2, ERICH6, COPS3, PRDM1, APC, CPZ, ASXL2, UNC13D, ZNF592, UGT1A7, SORCS3, SCNN1B, MARF1, PDZRN3, RAP1GAP2, CCNL1, LRBA, SVIP, MTOR, KLHL3, GGNBP2, DZANK1, EXTL3, PCSK6, SGPL1, TM9SF1, RRP7A, ASPM, ZIC1, WDR1, SCN1A, NEB, HGS, KIF13A, RABL6, GNB5, KRTAP5-5, FKBP6, FUT5, RHO, AADAC, RPL11, MOS, CCR5, GTF3C5, MUC5B, TAGAP, ADORA2A, MAPK3, ATAD2B, NBPF11, NBPF1, SATB2, CHST12, MAGT1, CDH20, ZC3H12C, ELAPOR2, ECEL1, PCDHA5, SMAD4, WDR81, KLK9, PTPRQ, HIVEP1, INSIG2, ZNF320, SASH3, FTCD, GDAP2, YRDC, TUT1, MYOM3, LMOD3, PHAF1, YDJC, TECTA, GALNT16, UPK2, WDR43, ATP2B3, ASXL1, PCDH10, HADHA, MROH5, DOCK3, ACTR8, ENTR1, PI4KA, ASAP1, TXNRD1, PPP2R1B, LDB1, ASTN1, D2HGDH, DNHD1, FZD6, MT-CO1, DNAH10, TEX30, CEP152, PLEKHH1, XRCC5, MYEOV, ARID1A, FAM186A, NCSTN, FAT2, PHACTR2, GPR107, DLAT, ATP6V0A2, CRACR2B, CEP350, KIAA1614, NSD3, KLF3, KCNH8, RBMS2, NBPF9, KCNB2, FZR1, CACNA1H, SHANK1, NUP210L, MASP1, HSF2BP, ZNF835, CORO2A, ARFGEF2, EPX, GATB, PWP1, HS2ST1, FAT1, MT-ND4, CYP3A5, LAMA3, BICRAL, SPAG9, TBL2, ST8SIA5, ZNF284, LPA, TNPO2, GRHL3, PHLDB2, SLC5A11, ACTB, XIAP, CDS1, BRIP1, SYNPO, NDRG3, NUTM2G, ST6GALNAC5, PCLO, FAM163A, IPO11, GAN, UBR1, CDH1, HNF1B, RGS17, BAG3, TMEM254, FBLN1, ITSN1, KCNMB2, MYO3A, OR1L6, GNPTAB, L2HGDH, ADAM9, SHC4, PCDHB16, CHGB, NAV3, SACK1A, VPS36, MAP2K2, CRTAC1, SPHKAP, MON1B, DPY19L3, RELN, POR, DOT1L, BIN2, SND1, DENND3, CUX2, HTT, FOLH1, MICAL2, GP1BB, RSPH6A, DCTN1, CDYL2, SYN3, ZFP37, ADGRB2, MAP3K14, PNPLA6, SAT1, NFRKB, TTC17, OOEP, PRAMEF11, P3H1, SPG7, C2orf78, LRRC39, GMIP, IQCB1, HAL, ADGRG3, CD38, CEP55, ARMH1, DPF1, MED24, CASD1, IRS4, FOXA1, LHX3, KRT3, DDI1, PCDHGB2, ZNF385B, RNPS1, LGALS3, ALK, SLC35F3, PAAF1, SLC22A25, NR5A1, AQR, SLC51B, SLC5A12, SLC40A1, F12, UTP11, ZNF165, NDUFAF5, LONRF3, LRP2, CTCFL, CUL7, SGK3, C1S, ABCA1, TSPOAP1, NOL8, SLCO1B3, DYNC2H1, OR56A1, SRRM2, SNED1, VWA5B1, PDE6C, PURB, MACF1, TRIM24, USP35, TAF7L, WDFY4, DQX1, MS4A14, IQCN, AAAS

Column: 41523_2021_282_MOESM1_ESM.xlsx-Suppl_Table_4-gene
Caption: 11 were the most prevalent mutated driver genes in the cohort (Supplementary Fig. 1, **Supplementary Data**)  Supplementary Data 1
Genes (535): ECE2, DNALI1, NFIA, RFC4, PTDSS1, VAMP8, CD24, PEX11G, FGFR2, TOM1L1, SNRPA1, NT5E, FGFR4, BTG2, CDC20, CCDC86, CENPA, CDKN1A, LAMA3, PGR, GLRB, SLC39A6, PIK3CA, ITGB1, FGFR1, GPHRA, RAD17, PTTG1, GATA3, CHUK, MLPH, ABCB1, MKRN2, KIF13B, FAM241A, CXCL14, BDNF, GREM1, CDKN2C, TAP1, TGFBR2, CKS1B, RELA, NOP56, ABCC8, ADRA2C, ESRP1, CDC25B, FABP5, KLHL7, MRPS17, ANGPTL4, AARS1, BRAF, LRRC2, UCHL1, KRT23, OCLN, YBX3, PITX1, CMC2, TACC3, MUC5B, C8orf33, CXCR1, MAGOHB, SNAI1, NR4A3, SCGB2A2, BLVRA, TIMM8A, RERG, FBP1, AHCYL1, LAMC2, TRIP13, RNF103, ERBB4, MCM3, MIA, ADM, IGF1, RRM2, DLGAP5, GSTM4, CKS2, NPM2, SLC16A3, PNP, AFF3, MMP11, RGS22, SHC1, EIF2S2, AGR3, SFRP1, SLC7A6, GABPB1, IL1B, FOXM1, SLC9A3, PPP6R1, TFF3, CAPN13, SPINT1, ANXA1, ITGA6, SLC52A2, RRP15, ATAD2, ATOSA, ZEB1, CHEK1, LSR, IKBKE, CCND3, SLC5A6, HJURP, NUDT1, RAI2, ELSPBP1, RARA, HIF1A, CCNB1, BRCA2, ELAPOR1, GINS2, CXCL8, GPR160, TK1, PTGS2, DNAJC12, INHBA, TP63, PRC1, CDH3, BMERB1, CDKN2A, APC, NHERF1, BCL2A1, MCM2, SQLE, ALDH1A1, TUBA4A, VIM, HEXIM1, NQO1, RAD51, NEK2, MYO5C, CCND1, MYC, VEGFD, MAP2K1, BOP1, CENPN, C1orf21, LRP8, RAF1, PUF60, AKT3, IL6, RAD50, ACTB, BIRC5, NAT1, FOXA1, KRTAP1-1, NUP88, GALNT7, COX6C, PIP, MYB, AURKA, GNG11, BCL11A, KDM4B, ADRA2A, CDKN2B, ESR1, CAPN6, CDCA8, MKI67, KIF4A, CDC25C, GUSB, IFT74, KRAS, RAB35, CYB5B, REEP6, NDUFAF4, EPCAM, USP10, STAT3, STK38L, FAM174B, TCEAL1, IGBP1, IL6ST, HMGA1, TMEM208, GRB7, P4HTM, IDH2, KRT5, CCNE1, PROM1, FABP4, ACTL8, MAPT, RB1, AZGP1, BUB1, LAG3, MTFR2, EMC8, RECQL, PDGFRA, CITED4, ACOT4, INPP4B, CBX7, LTBP2, WDR4, GOLT1A, CTPS1, TGFBR3, POLD1, CCN1, FZD7, ERBB2, KLF4, MRPL19, PSMD14, NDC80, UBE2T, AREG, CYBRD1, OGN, MIEN1, ME1, PSMA7, CXCR2, EGFR, PID1, CD68, MRPS35, EXO1, SRC, KIF2C, NRAS, GTPBP4, BRCA1, KIF20A, FANK1, JUP, CYCS, EVI2A, NF1, AVL9, NFKBIE, KIF23, NFIB, NTN4, STC2, KRT16, EMP3, NUP93, PLOD1, SETBP1, TFAM, MTOR, SMIM14, NEO1, CFLAR, ACTR3B, DDR1, TP53, PDSS1, FBXL6, F11R, CCN2, AVEN, FAP, ST18, TOP2A, CDKN3, ITCH, UIMC1, SCUBE2, KRT19, RAD51C, SLC40A1, CAND1, SLC25A19, DDIT4, DDB2, RHBG, RELB, CLMN, NOTCH1, KRT8, TMEM25, TUBB6, TSPAN13, CTSL, GSTP1, ARAF, BMI1, NUF2, CA12, RINT1, SPDEF, SPINT2, TWIST2, BYSL, TP53BP2, GRHL1, KRT14, UBE2C, CHST11, CLDN3, IGF2R, ASF1A, CDC6, SF3A1, MSH2, MAP7D3, ANLN, CDCA7L, CXCL1, FZD6, KRT18, TMEM45B, PREP, FAM171A1, LRIG1, TRIM29, HSPD1, TOR1A, PDXK, ELOVL5, PSMC4, PGAM5, A1CF, CTNNB1, KIFC1, DSP, LHFPL6, NLN, PPFIBP1, SUV39H2, NCS1, COG8, CABP7, GSTM1, BCL2, AR, TOMM40, CDCA5, GPSM2, TMEM125, THY1, STAT1, MYBL2, P3H1, AXL, PCDH8, S100A11, VEGFA, SH2B3, MIS18A, CDK4, PIK3R1, TFF1, MAP2K4, AKT1, ZEB2, TMCC2, ZNF217, INAVA, KCNJ15, VAV3, ABAT, SERPINA3, TM7SF3, CTSV, TMEM158, TIMM17A, EZH2, CCNA2, APH1B, SPAG5, RECK, AGR2, MELK, MLKL, EPN3, KRT6B, IKBKB, CENPF, GASK1B, IDO1, KRT6A, IRX3, NPEPPS, PIR, GAL, CCND2, SMO, TCF7L1, SNRPD1, RPLP0, EPSTI1, CDC123, CELSR1, PRAME, ATAD3A, KLHL9, YBX1, HGH1, ATR, F3, CD44, SPATA7, PYROXD1, FNBP1, CXXC5, TMEM139, CHPF, CDKN1B, PUM1, PTGER4, COX7B, MAD2L1, RAB25, OGFRL1, STK11, FOXC1, PARP1, TYMS, BLM, PCNA, MTHFD1L, KIAA0040, CLDN4, MAGEA1, ANXA8L1, NFKBIB, ABCC3, PTEN, PIEZO1, MPP1, KPNA1, CHEK2, ERCC1, S100A14, RANBP1, KRT6C, CD86, CENPI, ERBB3, NCAPH2, CDT1, CRYAB, CDYL, PLA1A, CEACAM6, FLVCR2, CEP55, TTK, CDH1, STRAP, INTS13, PHGDH, FANCA, CDC45, BAG1, KCTD1, BTG3, CLDN7, GSTM3, CRIM1, SEMA3C, NDRG1, ORC6, JPT1, MET, RRAGD, KDR, RAD51B, NFKBIA, NFKB1, GGH, KRT17, CDCA7, GRHL2, HRAS, S100A9, WIPF2, CAV1, ID4, INSIG1, XBP1, SEH1L, RACGAP1, MUC1, NACC2, WDR12, S100A8, IGFBP2, NOTCH2, CDK1, TSHZ1, MME, CDKN2D, STMN1, NUDCD1, THBS1, KIT, IL6R, HSPA14, CAMK2N1, PNO1, PSPH, TWIST1, ATM, TFRC, DEGS2, MDM2, RBBP8, E2F1, FBN1

Column: 41523_2021_282_MOESM1_ESM.xlsx-Suppl_Table_5-gene
Caption: 11 were the most prevalent mutated driver genes in the cohort (Supplementary Fig. 1, **Supplementary Data**)  Supplementary Data 1
Genes (536): FOXM1, NPM2, CMC2, CAPN6, FGFR1, ME1, BCL2, KPNA1, BRCA2, YBX1, CDKN1B, CLDN4, MET, CDKN1A, OCLN, FAM241A, GNG11, KRT16, TMEM45B, GSTM1, ELOVL5, GUSB, STK38L, EPSTI1, ALDH1A1, AGR3, CDC6, ZEB1, HSPA14, RERG, CCND3, OGFRL1, ERCC1, CDH1, PLA1A, ELSPBP1, SLC16A3, SPAG5, MTOR, UBE2T, S100A11, ABCC8, KLHL9, CRYAB, ACTB, TFF1, ELAPOR1, GPHRA, RELA, ESR1, PTDSS1, TM7SF3, ABAT, AURKA, RINT1, FABP5, TP53BP2, TOP2A, RPLP0, PNO1, AREG, TUBA4A, FOXA1, SERPINA3, NF1, AARS1, MAP2K1, PPFIBP1, DDIT4, CTSV, POLD1, NT5E, NFIB, TAP1, TCEAL1, IGBP1, RECK, KIAA0040, SPINT2, CXCR1, NRAS, FGFR4, DNAJC12, MAGOHB, S100A14, RAF1, AGR2, XBP1, ATR, ERBB2, MIS18A, TMEM125, KCNJ15, STC2, RAD51C, NOTCH2, TYMS, THBS1, NR4A3, EVI2A, APH1B, MKI67, CHEK1, SHC1, GINS2, GPSM2, PTGS2, RAB25, RELB, IKBKB, AVEN, CDKN2C, SPATA7, KRT8, IL6, TMEM158, CDKN2B, BMERB1, ATM, FBXL6, CCND2, NEO1, BLM, ITGB1, WDR4, CCNB1, CTNNB1, KIF4A, RB1, CCNA2, STAT3, MSH2, NOTCH1, NUF2, TTK, HEXIM1, FGFR2, VEGFA, CABP7, CDCA7, FBP1, PSMC4, DSP, TOMM40, CKS2, EPCAM, FANCA, NUP88, NLN, RHBG, GATA3, FBN1, MTFR2, CXCL8, ERBB4, NDC80, IGF1, KIF23, ZEB2, TSHZ1, WDR12, RAD51B, SQLE, CDK4, MLPH, CENPN, CHUK, RRM2, GRB7, CCDC86, PUF60, CDCA8, PIK3CA, MYC, EXO1, BTG2, TOM1L1, MME, WIPF2, CDYL, CXCL14, CD44, TK1, ABCC3, BOP1, BIRC5, BRCA1, MYO5C, STAT1, NFKBIB, AHCYL1, CLDN7, BLVRA, EIF2S2, MYBL2, ARAF, MPP1, KIT, FAM174B, UCHL1, SPINT1, PIK3R1, NUP93, CDT1, RNF103, DDR1, CEACAM6, S100A8, KRAS, JPT1, KRT5, VEGFD, ITGA6, CD68, SPDEF, SLC39A6, TP63, CENPF, MRPS35, MAPT, NFKB1, CXXC5, CDKN3, MAP7D3, PEX11G, F3, IL1B, MCM2, MUC5B, HIF1A, CLMN, FNBP1, C8orf33, LRIG1, KCTD1, NDUFAF4, SLC25A19, PREP, SEH1L, MCM3, SLC7A6, SLC9A3, GPR160, IKBKE, MRPS17, MRPL19, CXCR2, PHGDH, TIMM8A, CAND1, PDXK, SEMA3C, NCAPH2, NOTCH3, PGAM5, TFF3, LRRC2, PDSS1, LRP8, COX6C, AVL9, EGFR, DDB2, PCDH8, TRIM29, ADRA2A, ESRP1, GOLT1A, GABPB1, NFKBIE, AKT1, CD24, NOP56, RRP15, RECQL, FZD7, LAMC2, CDK1, MAD2L1, SLC40A1, GTPBP4, TUBB6, PSMD14, TMEM25, UBE2C, CFLAR, SNRPA1, TWIST2, PSPH, DEGS2, IDO1, RARA, INTS13, PDGFRA, BTG3, SMO, RAD17, MYB, CDCA5, C1orf21, GLRB, NAT1, MAP2K4, TFRC, GRHL1, NDRG1, ACOT4, KIF20A, ST18, CHEK2, PTGER4, SCGB2A2, RFC4, NFIA, MDM2, KDR, LAMA3, VIM, STK11, GALNT7, SRC, TGFBR2, STRAP, KRT6A, HRAS, FOXC1, CTSL, ERBB3, SLC52A2, LSR, VAV3, P4HTM, ACTR3B, KRT19, PITX1, SFRP1, CDH3, EMP3, HSPD1, SMIM14, STMN1, TIMM17A, ADM, NACC2, PID1, EPN3, PCNA, PARP1, RAB35, ATAD2, INPP4B, TP53, SETBP1, CKS1B, CYCS, GSTM4, CCN2, KRT6C, NUDT1, MIEN1, GRHL2, CTPS1, GREM1, CENPI, COX7B, CDCA7L, KRT18, APC, RACGAP1, SLC5A6, ZNF217, IRX3, TRIP13, KRT17, BYSL, CDKN2D, IL6ST, GGH, NTN4, NHERF1, PLOD1, AXL, CAMK2N1, FZD6, TOR1A, PGR, ATAD3A, RBBP8, CDC25C, ORC6, CEP55, PSMA7, CYB5B, AKT3, CHST11, CDC123, NQO1, UIMC1, MAGEA1, HGH1, EMC8, GASK1B, INAVA, ANXA8L1, TCF7L1, TMEM208, RAD51, IGF2R, E2F1, PIR, PIP, CXCL1, CITED4, AFF3, CDC25B, MIA, PNP, INHBA, KRTAP1-1, TSPAN13, CDC45, KIF2C, REEP6, SNAI1, GAL, NFKBIA, PUM1, CDC20, A1CF, ABCB1, CCN1, NEK2, CHPF, NUDCD1, PTEN, TMCC2, LAG3, KRT6B, IFT74, IGFBP2, IL6R, KDM4B, PIEZO1, CYBRD1, CCNE1, CBX7, ASF1A, LHFPL6, PRC1, MUC1, CELSR1, BCL11A, USP10, FAM171A1, CD86, GSTM3, SUV39H2, ANXA1, RANBP1, INSIG1, PRAME, BAG1, ECE2, MKRN2, CLDN3, ADRA2C, ANGPTL4, ANLN, CENPA, RAI2, CAV1, CCND1, KLF4, SCUBE2, OGN, FABP4, MELK, NPEPPS, BCL2A1, KIF13B, ATOSA, LTBP2, EZH2, KIFC1, TACC3, DNALI1, AZGP1, BMI1, F11R, FANK1, S100A9, ACTL8, FAP, HMGA1, SNRPD1, BUB1, CDKN2A, VAMP8, PTTG1, MLKL, ID4, COG8, MMP11, HJURP, KRT23, YBX3, AR, KRT14, BRAF, PYROXD1, DLGAP5, CRIM1, NCS1, RRAGD, TGFBR3, SH2B3, BDNF, FLVCR2, P3H1, TFAM, ITCH, KLHL7, RAD50, PROM1, CAPN13, JUP, TMEM139, CA12, PPP6R1, GSTP1, IDH2, MTHFD1L, SF3A1, TWIST1, THY1, RGS22
